Gene lists read by software from the paper's tables and supplementary files (Rummagene). Names were converted to human gene symbols, whatever the organism studied; row order is not kept.

Genes (10): CAT, DHFR, SLC40A1, NCOA4, SOD1, ACSL4, GPX4, DECR1, GCH1, STEAP3
Column: fcell-12-1510390.nxml-TABLE_1-Biological_components

Genes (6): CPT1A, MMP13, FOXO3, SLC7A11, PTGS2, ROS1
Column: fcell-12-1510390.nxml-TABLE_2-Biological_components

Paper: PMC11688369
